Paper: PMC5027920
Gene lists read by software from the paper's tables and supplementary files (Rummagene). Names were converted to human gene symbols, whatever the organism studied; row order is not kept.

Column: emss-69328.nxml--Subunit; emss-69328.nxml--Unnamed_0
Caption: the structures and locations of all 31 supernumerary subunits in mammalian complex I (see **ED Table 3**)  Subunit-subunit interactions for the supernumerary subunitsND2PSST75 kDaTYKY24 kDaND5ND4ND130 kDa49 kDa
Genes (19): NDUFA1 NDUFA11 NDUFA12 NDUFA13 NDUFA2 NDUFA5 NDUFA6 NDUFA7 NDUFA8 NDUFB1 NDUFB10 NDUFB11 NDUFB2 NDUFB4 NDUFB5 NDUFB8 NDUFB9 NDUFC1 NDUFC2

Column: emss-69328.nxml--Human_name
Genes (30): NDUFA1 NDUFA10 NDUFA11 NDUFA12 NDUFA13 NDUFA2 NDUFA3 NDUFA5 NDUFA6 NDUFA7 NDUFA8 NDUFA9 NDUFAB1 NDUFB1 NDUFB10 NDUFB11 NDUFB2 NDUFB3 NDUFB4 NDUFB5 NDUFB6 NDUFB7 NDUFB8 NDUFB9 NDUFC1 NDUFC2 NDUFS4 NDUFS5 NDUFS6 NDUFV3

Column: emss-69328.nxml--Primary_core_subunit
Genes (6): MT-ND1 MT-ND2 MT-ND4 MT-ND5 NDUFS7 NDUFS8
